Gene lists read by software from the paper's tables and supplementary files (Rummagene). Names were converted to human gene symbols, whatever the organism studied; row order is not kept.

Genes (5): CRP, MPO, CCL2, S100A9, IL33
Column: 1471-2105-13-S16-S9.nxml--Protein
Caption: of the peptides for which MRM assays have been configured in [15]. Of the **2**  Summary of endogenous calculations for 28 peptides from 8 proteinsNatriuretic peptides BCRPIL33MCP1MPOMRP14sCD40LTroponin

Paper: PMC3489552
